Paper: PMC12915327
Source: Rummagene, which extracts columns of genes from supplementary tables. Genes are given as human symbols even where the study used another organism, and not in the table's order.

Column: v1.xml-Table_2-Gene
Genes (13): C1D CALCR HEBP2 MDGA1 MEDAG MEI1 MFN2 PLEKHN1 RASIP1 RGS7 SFRP1 SNAP91 TXNDC17
